Paper: PMC10803428
Gene lists read by software from the paper's tables and supplementary files (Rummagene). Names were converted to human gene symbols, whatever the organism studied; row order is not kept.

Column: fimmu-14-1326651.nxml-Table_1-Gene
Genes (8): MBL2, TIRAP, MUC5AC, VDR, TLR2, LTA4H, SPN, TLR9
